Paper: PMC8261504 (part 81 of 183)
Source: Rummagene, which extracts columns of genes from supplementary tables. Genes are given as human symbols even where the study used another organism, and not in the table's order.

Column: ADVS-8-2101458-s013.xlsx-S_Table_8_3_GSE21032-Unnamed_409
Caption: Supporting Table 8.3  Click here for additional data file
Genes (114): ABCC4, ABCG2, ABHD11, ADAM22, AHR, AMPH, ANKMY2, ANXA1, APTX, ARSI, ASB5, ATG16L2, ATL1, ATR, ATRN, AURKA, BCL3, BMP5, BOLA1, CARD19, CCSER2, CDC6, CDC7, CDKN2C, CDKN2D, CEP43, CHST5, CHTOP, COL3A1, COMMD10, COX6A1, CST6, CTNNBL1, CTSL, DCN, DIPK1A, DNM1L, DSCAM, EBNA1BP2, EIF4G2, EMC2, EMX1, ETS2, ETV6, F7, FAM120A, FARSB, FAXDC2, FERMT1, FLRT2, GJB3, GPR3, GPR55, GSTP1, GTSE1, H3-3B, INSL4, KRT18, LEPROTL1, LIMK2, LYN, MLLT3, MMP16, MRPL13, NDUFB4, NIPAL2, NT5E, NUDT19, OIP5, PAX5, PDP2, PECAM1, PER1, PIP5K1B, PLP1, PPP1R12A, PPP2R3A, PRKAR1A, PRR5, PTPRO, RAB3C, RABL6, REXO2, SET, SHFL, SLC35A1, SLC38A10, SLC6A6, SLFN5, SNRNP70, SOCS4, SPRR1A, STAT1, SYNE1, SYT17, TAGLN2, TBCD, TFPI, TIMM23, TIMM50, TMEM151B, TMEM37, TOMM34, TRIM35, TRIM7, TROAP, UBE2B, UHMK1, ULK2, VCX2, VEGFC, ZMIZ1, ZNF347, ZW10

Column: ADVS-8-2101458-s013.xlsx-S_Table_8_3_GSE21032-Unnamed_410
Caption: Supporting Table 8.3  Click here for additional data file
Genes (111): ACTR1A, ADCY7, ADRB2, AHSG, ALAD, ALS2, ARL4C, ARMCX1, ARPC2, ATOH8, ATP11B, ATP13A1, BCAR3, BLMH, BUB3, CAMTA1, CAV2, CD44, CDKN1C, CLBA1, CNOT6, COL19A1, CTSS, CXCL11, CYB5B, DCLRE1C, DDAH1, DLL3, DUT, DYNC1I1, DYNLL1, EIF4A1, EIF4G2, ENPP3, FADS6, FAM110D, FOXJ2, FUT8, FZD5, GBP2, GPR160, GTF3C2, HERC3, HIVEP3, HSPB1, HSPD1, IFNGR1, IL10, KIF15, LDB1, LDHA, LRRTM2, MBNL1, MCM3, MCRIP2, MRPS2, NCKAP1, NDST2, NME1, NPAS4, NQO1, NSD3, NUP93, OIP5, PEX5, PIP4K2B, PLEKHM3, PODXL2, PPP1R35, PQBP1, PSIP1, PSMD12, PTDSS2, PTPN14, RAB4A, RBBP7, RHOQ, RPL37A, RPRD1A, RPS18, RTL8C, S1PR2, SECISBP2L, SEMA6A, SERPINE1, SGMS1, SH2D2A, SHMT1, SLC17A2, SLC25A20, SLC2A6, SLC36A2, SLC4A7, SLC7A5, SRGAP2, TBCE, TENT5C, TIMM13, TMEM165, TP53I11, TPD52, TRAM1, TRAPPC6A, TYROBP, UBXN6, UTP23, VPS26C, VSNL1, VWF, WSB2, ZRANB2

Column: ADVS-8-2101458-s013.xlsx-S_Table_8_3_GSE21032-Unnamed_411
Caption: Supporting Table 8.3  Click here for additional data file
Genes (110): ACKR3, ANKS1A, ATP2B4, ATP9B, AURKB, C3orf18, CBX3, CCNG2, CDC5L, CENPL, CEP55, CLN3, COL4A5, CSPP1, CYTH3, DAPL1, DCLRE1C, DDX1, DDX3X, DNAJB6, DNAJC9, DPM1, DPT, DVL1, ELAVL1, EPHA4, EVI2B, FAM120A, FAM20A, FAM219B, FAM89B, FAT2, FER, FOXC1, FOXH1, FUBP3, GLP2R, GLYATL1, GPR12, GRIPAP1, GRPEL2, GSDME, HDAC4, IFIT1, IGFN1, IL32, IL33, INHBA, KCNN4, KLHL25, KLRK1, KMT5A, LEMD3, LRRC34, MACROH2A1, MAGED1, MAP1B, MAP3K2, MARVELD1, MBP, MICU1, MRC1, MRPL35, MRPS7, NAA20, NME7, NR3C2, OTUD4, PCDH19, PDGFA, PGK1, PIN4, PLA2G6, PNISR, POLR1D, PSAT1, PSD2, PUM3, PYGL, QSER1, RAD23B, RMND1, SAMD4A, SCAND1, SDCCAG8, SH3GLB1, SLC1A3, SLC22A2, SLC25A1, SLC4A8, SLC8A1, SP100, STARD13, STK17B, TAF6L, TBPL1, TBXT, TCP1, TENM1, TLN1, TOB2, TRIM33, TRMT2B, TSTD1, UGP2, UTP20, WEE1, XPO1, ZFP62, ZNF263

Column: ADVS-8-2101458-s013.xlsx-S_Table_8_3_GSE21032-Unnamed_412
Caption: Supporting Table 8.3  Click here for additional data file
Genes (108): ABCA6, ABCC5, ACTR1A, ADTRP, AFG2B, ALAD, ARF1, ARFGEF1, ASH1L, ATP1B3, ATP6V0A4, ATP6V1G1, BFAR, BICDL1, CABCOCO1, CALD1, CALU, CAPG, CAPN7, CCNE2, CCT3, CD2BP2, CDV3, CEBPA, CENPF, COPS3, CPNE5, CTHRC1, DAAM1, DAGLA, DNHD1, DRC3, DUSP1, ECHDC3, EI24, ENO2, FBP1, FGG, FICD, FREM1, FSTL1, G0S2, GAD1, GAGE5, GIPR, GPR19, HMGA2, HMOX2, ITGB4, KCNN4, KIF14, KLF2, LIMA1, LPGAT1, LRRFIP1, LRTOMT, MALT1, MIA2, MT1G, NDUFB6, NDUFS8, NF1, NKAPD1, NUF2, OLIG3, OPN4, P4HB, PAWR, PBXIP1, PDGFA, PEG10, PHKB, PIK3R3, PLA2G10, PLCB1, PNPLA3, PRMT7, PTTG1, PUM2, RAB31, RANGRF, RBM45, RNF111, RPS10, SLC16A9, SLC1A1, SLC25A13, SMCO3, SOCS2, SOCS7, SPTLC1, SSBP2, TASOR, TBC1D13, TBL1XR1, TGFBR2, TGIF2, TMC6, TMEM97, TMT1A, TNFSF13B, TPM1, TSPAN31, TUT7, WLS, YME1L1, ZC3H13, ZNF318

Column: ADVS-8-2101458-s013.xlsx-S_Table_8_3_GSE21032-Unnamed_413
Caption: Supporting Table 8.3  Click here for additional data file
Genes (110): ABCG1, ADSS2, AFAP1L1, AHI1, AK3, AKAP10, AKTIP, ALG8, ASH1L, C3orf62, CALCOCO1, CALML4, CAMK4, CD3E, CD46, CDCA5, CHRNB1, CHTF8, CSF2RA, CX3CR1, CYB5R3, CYP1B1, CYP27B1, CYP39A1, DDAH1, DENND2C, DPEP3, EID1, EMILIN3, FAR1, FNTA, FUT8, GET4, GLG1, GLTP, GNG8, GPR101, HDAC6, HIGD1A, HIPK3, HIRIP3, HNRNPAB, HOXA13, HPS1, HSPA1A, IER3, IGFBP1, ISM1, ITGA4, JARID2, KIF15, KLF9, KLHL14, KLHL21, KYNU, LRRC3B, LUC7L3, MAPRE3, MEF2A, MGRN1, MIOS, MMRN1, MRPL23, MT1HL1, MTCH1, NBN, NDFIP1, NDRG2, NMT2, NPR2, NUP54, PAGE5, PARD3, PARP1, PARP11, PARP14, PDE1A, PDGFRL, PFDN5, PHB1, PLK4, PLSCR1, POLD1, PRNP, PRRC2A, PSAP, PSMF1, RASL12, RGS16, RIOK2, RPL23, SCLT1, SLCO4A1, SNX19, SPIRE2, SRC, SRI, SRM, ST6GALNAC6, TC2N, TDO2, TNFRSF10B, TNPO1, TNRC6A, TPCN1, TPD52L2, TUBA4A, UROD, YES1, ZNF551

Column: ADVS-8-2101458-s013.xlsx-S_Table_8_3_GSE21032-Unnamed_414
Caption: Supporting Table 8.3  Click here for additional data file
Genes (110): AAAS, ACTR2, ADRA1D, ADRA2A, AK3, ANKRD36, AP1S2, ARGLU1, ARHGAP19, ARLN, ATP6V1B2, BPIFB1, BPIFB2, C10orf67, CAMK2N1, CD1C, CD55, CHTF8, CIPC, CLEC5A, CLNS1A, DCTN4, DGKB, DPEP3, DSP, DYNLL2, ETS2, EVA1C, FEN1, FOXO1, FUT1, GABBR2, GDE1, GPN1, GPR137B, GSTA4, GUK1, HACD2, IDH3B, KIF18A, KIF23, KIFBP, LAGE3, LDOC1, LHX3, LIG1, LIG3, MCTP1, MED10, MPEG1, MSC, MSI2, NDRG1, NDUFS4, NECAB2, NFS1, NOP53, NUDC, NUP155, OARD1, OSBPL2, OXSR1, OXTR, PARM1, PCDH8, PEX6, PRAF2, PRDX6, PRIM2, PRSS2, PSAT1, PTMA, RAB22A, RBM12, RDH10, RND3, ROCK2, RPAIN, RPGR, RPGRIP1L, RUVBL2, RYR1, SAT2, SCFD2, SEPHS2, SFPQ, SHLD2, SIAH2, SKAP2, SNCA, SNX19, SOD2, SPRED1, SPTB, SPTLC1, ST8SIA4, STING1, SYVN1, TFEB, TGM3, TNKS, TPM4, TRAP1, TRIM39, UBA52, YTHDC1, YWHAZ, ZCCHC18, ZFAND2B, ZFR

Column: ADVS-8-2101458-s013.xlsx-S_Table_8_3_GSE21032-Unnamed_415
Caption: Supporting Table 8.3  Click here for additional data file
Genes (109): AATF, ACE2, ACY1, AGPAT4, ARFIP1, ATXN7, BMP2K, BMP4, C11orf52, CEP41, CGAS, CMTR1, COP1, DDX60, DHX9, DKC1, DNAJC14, DNM1L, DOCK4, DPYSL2, DSG2, EBNA1BP2, FBXO15, FGFR2, FIBCD1, FNIP1, GABPA, GLDC, GNPAT, GPC6, GPX7, GRK6, GSK3B, GSR, HNRNPA0, HOXB7, HPF1, HYI, ICA1L, IFTAP, IGF2BP3, IGSF3, IL1R2, INSIG1, ITIH4, KIAA1549L, LCP2, LRP8, LYST, MAST2, MATN2, MEPCE, MMP7, MOB1A, MRPS18B, MRTFB, MTFR1L, NAMPT, NAPG, NDUFV2, NINJ2, NOAZFP, NPNT, NSD2, NUDT7, NUP210, NUP93, PIM1, PLBD1, PLP2, PLPP1, POLD2, PPM1G, PPP4R3A, PRDM8, PTAFR, PTCH1, RAB18, RAPGEF2, RASA1, RBX1, REEP6, RGS16, SASS6, SEPSECS, SFXN3, SH3GL2, SIX2, SLC16A13, SLC19A1, SLC1A1, SLK, SOHLH2, STYXL1, SYTL3, TGIF2LY, TIAM1, TMED6, TMSB15A, TNFSF13, TOX, TP63, TUBA3C, UBE2L6, UBE2R2, UBL5, USP16, WIPI1, YTHDC1

Column: ADVS-8-2101458-s013.xlsx-S_Table_8_3_GSE21032-Unnamed_416
Caption: Supporting Table 8.3  Click here for additional data file
Genes (105): ABCA9, ADGRB1, ALKBH7, ANKRD46, APBB2, ARRB1, BCAP31, BMPER, CANX, CCNG1, CD1D, CEP135, CHSY1, COL4A1, COL9A3, COX5B, CREB3L2, CSPP1, DCTPP1, ECHDC2, ENPP2, EPRS1, FBXO25, FEN1, FKBP4, FUS, GBF1, GLB1L, GMEB1, HDAC2, KANSL1, KLHDC9, LBR, LIN37, LRRC32, LRRN3, MAFK, MAT2B, MROH1, MUC5B, MYBL1, MYDGF, N4BP2L1, NAGA, NDRG2, NDUFAF2, NKX2-1, NMNAT2, NUDT2, NUP58, P2RY14, PBX3, PDIA4, PEX13, PEX19, PHF19, PHKB, PKP3, PMPCB, POLB, POU3F3, PPP1R15B, PPP2R2A, PRKDC, PRRG3, PSMA6, PTP4A2, RB1, REL, RELCH, RIOK3, SDR39U1, SELENOT, SIK1, SLC25A28, SLC35B1, SMAD6, SMC2, SOD1, SP110, SPTSSA, SRF, SRSF11, SSX2, ST3GAL6, TACSTD2, TEAD2, TGFA, TIMM21, TIMP1, TMPRSS6, TNFRSF1A, TNIP2, TPM1, TRIO, TRIP10, TYROBP, UQCRC2, VAMP8, VARS1, VASH1, YTHDC2, ZDHHC17, ZNF560, ZSCAN5A

Column: ADVS-8-2101458-s013.xlsx-S_Table_8_3_GSE21032-Unnamed_417
Caption: Supporting Table 8.3  Click here for additional data file
Genes (107): ABCA8, ALDH3B1, ANKRD13A, ARL4A, ARMC9, ATL1, B3GNT8, BABAM2, BCKDHB, BDH2, BUB1B, C3, CCNQ, CEACAM1, CELA1, CEP57, CKS2, CLINT1, CNIH4, CRY1, CSRP2, CTSC, DAD1, DGAT2, DHX8, DHX9, DLAT, DOCK5, E2F5, EBP, ECHS1, EPRS1, FAM117A, FAM174C, FGFR1OP2, FNDC3A, FOXK1, FOXN2, GALK2, GLB1, GP1BB, GSTO1, HDGFL3, HEPH, IFT80, INTS13, ITPR2, KCTD2, KIF20A, KLHL40, LARP6, LIMCH1, LITAF, LOX, MAMLD1, MIOS, MMP10, MRPL9, MST1R, MTPN, MUC19, NCAPG, NET1, NRIP3, OSR2, PIEZO2, PLA2G7, PPFIBP2, PPP1R3B, PRKAG2, PTPRD, QTRT2, RAI14, RBM8A, RBMX, RCC2, RIPK2, RNF38, RPS6KA2, S100A10, S1PR2, SERPINE2, SFXN2, SLC30A9, SLC35A5, SLC39A10, SLCO3A1, SOWAHC, SPON2, SPTLC2, TCIM, TK1, TNNT1, TOR3A, TP53INP2, TUBA3C, UBA1, UBE3D, UMPS, USP22, USP5, VEGFA, VRK3, XPNPEP3, ZCCHC8, ZNF512B, ZNF678

Column: ADVS-8-2101458-s013.xlsx-S_Table_8_3_GSE21032-Unnamed_418
Caption: Supporting Table 8.3  Click here for additional data file
Genes (107): AARSD1, ABAT, ACAA1, ACADSB, ACSL1, ACY1, AR, ATP11A, AVP, BBOF1, CALM1, CALM3, CAMSAP2, CCDC102A, CCN6, CCR1, CD180, CDC45, CDC6, CLCN2, CNOT7, CYP19A1, CYP7A1, DIP2C, DIS3L, DUSP1, EIF4B, FA2H, FAM171B, FHL1, FLRT3, FYN, FYTTD1, G0S2, GMNN, GNE, GPRIN1, H2AC7, HMCES, HNMT, HUWE1, HYAL3, IFIH1, IMPACT, ITM2A, KCNA6, KIAA1217, KNTC1, KRT17, LIPT1, LRRC75A, LY96, MAOA, MAP2K2, MATK, MCEE, MCM3AP, MDFIC, MINDY2, MTX1, NUDT21, OPRM1, PCBD1, PCDH1, PHTF2, PILRB, PLIN2, PLK4, POLA2, POLR1C, POLR2C, POLR2F, POM121, PPFIBP2, PPP2R1A, PPP4R3B, PREX1, PSME3, PTF1A, RAB3B, RIMS1, RUVBL2, RYBP, SASH1, SERBP1, SESN2, SHROOM3, SLC25A36, SPATA7, ST3GAL4, STEAP3, STOML1, TCEA1, TEAD1, TIMM22, TKTL1, TMEM35B, TPBG, TRRAP, TUBB2A, UBA7, WDR31, WFIKKN1, ZBTB37, ZFP36, ZMAT4, ZNF560

Column: ADVS-8-2101458-s013.xlsx-S_Table_8_3_GSE21032-Unnamed_419
Caption: Supporting Table 8.3  Click here for additional data file
Genes (105): ACTB, ACVR1B, ACYP1, AKR7A2, AKT3, ANKRD6, APOL5, ARID5B, ARRDC4, ATP2C2, ATP5PD, BANP, BCKDHB, BRCA1, CAGE1, CALM2, CAMK2B, CCDC127, CCND1, CDC123, CDKN3, CDX1, CKAP5, CRYM, CTH, DDX3Y, DDX5, DENND3, DHRS7, DOCK1, DOP1A, DYNC2I1, EGR1, EPRS1, FAM181B, FASTKD4, FBLL1, FBXO5, FGFBP1, FKBP4, FTSJ1, GTF2F2, IDS, INHBB, KCNQ1, KRT6B, LAD1, LRRC32, LSM5, MAGEA6, MANSC1, MAP3K2, MBOAT2, MFGE8, MIEF1, MORC4, MRPS16, MRPS2, MTA1, MYL2, NCOR1, NDUFC1, NFKB1, NUDT1, OXCT1, PAMR1, PDE4D, PKM, PKMYT1, PRP4K, RAI1, RPN1, SAMD9L, SEPHS2, SGCD, SGSM1, SH3KBP1, SLC39A8, SLC7A1, SNRNP70, SNX1, SORBS1, SPIN3, SRPX, SRPX2, SST, TAF9B, TBC1D22A, TBXA2R, TCF21, TIMM22, TMEM184C, TPM1, TUBG1, TXNDC17, UBE2A, UGP2, VANGL1, WAS, WBP4, WDR75, WNT4, XRCC2, ZNF205, ZNF266

Column: ADVS-8-2101458-s013.xlsx-S_Table_8_3_GSE21032-Unnamed_420
Caption: Supporting Table 8.3  Click here for additional data file
Genes (101): ADGRB2, ANOS1, APOC1, ARID2, ASB8, AUTS2, BLVRB, BTBD2, C9orf85, CALM3, CALML5, CCDC117, CD44, CDH3, CDK1, CDK18, CDV3, CENPC, CENPV, CFAP61, CFLAR, CHN2, CLIC2, COL18A1, CP, CYP2A7, CYP4A11, DECR1, DENND2D, DENND6B, DMRTA1, DNAJB11, DUS2, ENG, EXOSC2, FAM32A, FANCD2, FLAD1, FOXP2, FZD1, GDF15, GGTLC2, GRAMD2B, HS3ST2, HSD17B2, HSPA1A, IQCK, LIMCH1, LXN, MAN2B2, MAPK12, MBNL2, MCL1, MDC1, MPHOSPH8, MPP7, MRE11, MRPS18B, MSH6, MSX2, MYO5B, NACA, NAV3, NEXN, NHERF1, NOSIP, NRCAM, NUP153, ODF2L, OTC, PDK4, PHTF2, PIK3R3, PMP2, PRAG1, PRNP, PTPRJ, RBAK, RBM24, RHBG, RNF217, RPS9, RRAD, RRM2, RXRA, SERPINB7, SGK1, SMC3, SRP14, STMN1, TGIF1, TIPARP, TNFRSF12A, TPBG, TRAPPC2L, TUBA1C, TYW5, UBE2B, UPK1B, ZNF207, ZNF33B

Column: ADVS-8-2101458-s013.xlsx-S_Table_8_3_GSE21032-Unnamed_421
Caption: Supporting Table 8.3  Click here for additional data file
Genes (102): ACADL, ACOT9, ACTN4, ACTR2, ADCY8, AGPS, AKAP1, AKAP12, ALPK3, BTAF1, C14orf119, C1S, CCDC86, CCHCR1, CCL13, CCND1, CCNL1, CD274, CEP295, CHMP4C, CORO2A, CXCL12, DCBLD2, DGCR2, DLG1, DLGAP5, DNAJB2, DRAM1, DUOX1, DUSP4, EFEMP1, ELOVL2, F7, FEZF2, FOXM1, FRAT2, GEMIN7, GINS1, GIPC2, GIT2, GMCL1, GOLGA2, HBP1, HSD17B4, IGFBP3, IL13RA2, KRT81, LPL, LY6D, MADD, MAPK9, MED7, MERTK, MFHAS1, MGST3, MKI67, MRM1, MSL1, MTAP, MYO18B, NPNT, OR13G1, PCCB, PFDN6, PHTF2, PHYH, PITPNC1, PITPNM2, RAB1A, RAG1, RANGAP1, RAPGEF3, RCC1, RELA, RGL2, SALL2, SEC23IP, SGPL1, SLC12A6, SLC37A2, SMARCA4, SMC5, SMIM15, SNAP29, SORT1, ST8SIA4, SUPT6H, TANK, TGFBR2, TM9SF1, TMED5, TMEM128, TNN, UBE2D1, UFSP2, UQCC4, VMP1, WWP2, ZBTB44, ZNF367, ZNF91, ZSWIM8

Column: ADVS-8-2101458-s013.xlsx-S_Table_8_3_GSE21032-Unnamed_422
Caption: Supporting Table 8.3  Click here for additional data file
Genes (101): ABCA1, ACAA2, AGO2, AKIRIN1, APOBEC3F, AREL1, ARHGAP4, ATPAF2, BIVM, BLCAP, BLTP2, C11orf24, C1D, C6orf120, C6orf62, CALU, CBX3, CDK9, CFL2, CHAC2, CLK2, COL7A1, CPSF6, CREBL2, CTSB, CUL2, CYP46A1, DCAF1, DKK1, DOK1, EDNRA, EFEMP1, EIF2B2, EPN3, FADD, FEZ1, FGF9, FOS, GABRP, GALNT3, GNPNAT1, GPR150, GSTM1, HELZ2, HERC6, HRAS, HSD17B12, HSPA1A, HTR6, IFRD1, IGFBPL1, IGSF5, IMPA2, ITGA2, JRK, KCNS3, KLF5, KLF6, KLHDC3, LAMC3, LIMCH1, LRRC20, MAP7D1, MAPK1, MAPK14, MED4, MTSS1, NCBP2, OGG1, PABPN1, PCYT1A, PGRMC2, PHLDA2, PLG, PLK2, PPP2R5A, PRDX3, PRMT3, PSMD6, PSPC1, PTGS2, RAB9B, RAC2, RGS4, RHOB, SGCB, SIPA1L1, SNCA, SNCG, SQSTM1, SYNJ2, TEX261, TIMP3, TLN1, TMEM63C, TPT1, TVP23B, UBAC1, UBE2D2, UBE2D3, ZBTB26

Column: ADVS-8-2101458-s013.xlsx-S_Table_8_3_GSE21032-Unnamed_423
Caption: Supporting Table 8.3  Click here for additional data file
Genes (98): AKR1B1, AKTIP, ALOX5AP, ASRGL1, BCL11A, BEX4, CALR, CCT6B, CD24, CDC6, CDK9, CLCN5, CLDN3, CRY1, CTSA, CYB5R2, DCBLD2, DDIT4, DGAT1, DRAM1, DUSP7, EFNB2, FAM114A1, FN1, FOXN3, GABRA2, GPR84, HERPUD2, HSPB8, ICAM1, IPO11, ITPRID2, KIF4A, LAMP2, LY6E, MBD2, MCM3, MEF2A, MMP3, MRPL11, NCAPH2, NEDD9, NEK2, NPPB, NR4A2, PALM, PAQR8, PEPD, PICK1, PIM3, PLEK2, PLIN2, PMPCA, PPP1R11, PRPF6, RAB1B, RHBDD2, RIOX2, RNF149, ROCK1, RPL19, RPL22L1, RPL27A, RPP25, SAP30BP, SELENOI, SEMA6A, SEPHS1, SHC1, SLC11A2, SLC12A4, SLC38A1, SLC6A1, SLC7A5, SLC9A5, SNX8, SORL1, STON1, STRN3, TBC1D31, TENT5C, TIAL1, TIFAB, TIMM9, TMED7, TNFSF11, TRIM14, TRIM2, TST, TTK, TWF1, UBB, UBE2D3, VTCN1, WNT9B, WTAP, YKT6, ZNF107

Column: ADVS-8-2101458-s013.xlsx-S_Table_8_3_GSE21032-Unnamed_424
Caption: Supporting Table 8.3  Click here for additional data file
Genes (99): ACER3, ACTG2, AKAP1, AKAP10, ANKRD11, ANTXR2, APOA2, AQP5, ARSH, ATRAID, BCCIP, BLTP2, C1RL, CADM2, CDC20, CDC50B, CDK2AP2, CHST11, CLPP, COL4A1, CSF1, CTU1, CYP11B1, DCAF1, DDIT4, DEGS1, DOP1B, ECT2, EPHB6, ETV3, ETV5, F2RL1, FASTKD5, FDFT1, FTCD, FYCO1, GABBR2, GABRD, GAS2L3, GLRA2, GLYAT, GNA14, HACD4, HMMR, HSPB7, IFRD2, ITGA3, KCTD20, KIF18A, KLHL41, KLHL8, KXD1, LDHA, LGALS3, LZTFL1, ME3, MRPS12, MTHFD2, NEDD9, NFIL3, NMU, NPIPB3, NUCB2, PAFAH1B1, PCNX3, PLAT, PLEKHM1, PSMB5, PSMD1, RAD51, RINT1, ROR2, RUVBL2, SALL3, SELENOP, SERPINA1, SERPINA9, SFTPC, SHISA2, SMAD4, SPIRE1, SPOP, SRP9, STAT6, STC2, TARBP1, TCEAL4, TMX4, TOP2A, TRIM28, TRMT10A, TUFT1, UBE2E1, UPB1, USP1, VPS13A, WNK1, ZNF177, ZNF277

Column: ADVS-8-2101458-s013.xlsx-S_Table_8_3_GSE21032-Unnamed_425
Caption: Supporting Table 8.3  Click here for additional data file
Genes (102): ACAA1, AHCYL1, ALDH3B1, ALDH6A1, ALOX5, ANKRD39, AQP3, ATP13A3, ATP2B1, BHLHE22, BRD3OS, BRWD1, C1GALT1C1, CASP8AP2, CAV1, CCNA1, CDC25A, CDC42BPA, CHMP1B, CHUK, CLDN12, COMMD8, CORO7, DOCK8, DUSP2, DUSP5, EIF4E2, F10, FARSB, FASTKD1, FBLIM1, FGF5, FOLR1, H2AC1, IFIH1, ITGB3, ITPR1, KLHDC2, KRT8, L3MBTL3, LGI3, LIN7C, LY75, MAP4K1, MKRN1, MRPL9, MYCBP2, MYOF, NCAPH2, NFIA, NOL7, OARD1, OGDH, PARN, PCCB, PCDH18, PCOLCE, PDCD4, PHB2, PKIA, PNO1, PRIM1, PRKCA, PTPRB, RASSF1, RBL2, REEP4, RFC2, RPL22, RSPH1, RUVBL1, SHC1, SHE, SLC15A1, SLC25A1, SLC2A11, SLC35A2, SLC35A3, SLMAP, SMAD3, SMAD7, SPAG1, SYN1, TASL, TCTA, TGFB2, TLE5, TMEM131, TRIM5, TUBE1, TYSND1, UBE2E2, UQCRQ, VSTM1, VWA5A, WIPI1, YTHDF3, ZCCHC14, ZCCHC24, ZDHHC5, ZMAT3, ZNF276

Column: ADVS-8-2101458-s013.xlsx-S_Table_8_3_GSE21032-Unnamed_426
Caption: Supporting Table 8.3  Click here for additional data file
Genes (98): AANAT, ABCA6, ABLIM3, ACOX3, ACSL1, ACSM3, ANKRD10, ANKRD28, AP4S1, API5, ATP2A2, AXDND1, BAMBI, BKGD, BLNK, BRD3, BTF3, CABLES2, CDC25B, CENPF, CEP162, CKAP2, CLDN4, COBLL1, COL6A2, CPT2, CREG1, CRELD2, CYB5A, DCAF8, DDX39A, DHRS3, DNAJA4, DNER, EDN1, EHHADH, EIF3G, ELOVL1, ESPN, F2R, FBXO28, FLT1, FMNL1, GBP3, GFPT2, GRAMD4, H4C4, HHLA2, HLA-DQA1, HNRNPL, HSPA4L, IL24, IL3RA, INPP1, KRT14, LIMK2, LYN, MVD, NCOR2, NUMB, OAF, OPHN1, OS9, PAQR4, PHF10, PLA2G4C, PLBD2, PPP3CA, PRKDC, PSME2, PSRC1, RAD54L, RGS2, RIPOR2, RPL3, RPS6KA1, SEL1L2, SERBP1, SH3BGR, SKA1, SKP2, SLC25A1, SPRED2, SPRY4, SRXN1, STX8, SUCLA2, SYBU, SYNGR2, TIMM44, TMEFF1, TRIM8, TROAP, TSPAN12, UBE2G1, YIPF6, ZCCHC14, ZNF264

Column: ADVS-8-2101458-s013.xlsx-S_Table_8_3_GSE21032-Unnamed_427
Caption: Supporting Table 8.3  Click here for additional data file
Genes (96): ACOX1, ADRA2A, ALAS1, ANKRD11, APIP, ARID1A, ATRX, BACC1, BAG2, BIK, BST2, BTBD19, BTG1, CCND1, CDC25C, CDCA7L, COMP, CSRNP2, DHX9, DNAH3, EIF2AK2, EPS8L1, FCGR2A, FKBP2, FUBP1, GLRX, GLUD2, GPC3, H2BC12, H4C8, HEATR6, HJURP, HMGB3, HSPA4, IER2, KCNN4, KIF18A, KIF22, KRT31, LDLRAD3, LGR4, LPCAT4, LY6G6C, MCM2, MCM6, MDH2, MDN1, MED6, MPDU1, NDUFAF1, NFIB, OSBP2, PAFAH1B1, PARM1, PCLAF, PEA15, PIK3CB, PLPP1, POLR2A, PPP5C, PROS1, PTBP3, PYY, RAB31, RARG, RGS10, RPE65, RTL6, S100A14, SAP30L, SCEL, SEC61A1, SFXN3, SH3BGRL3, SIAE, SLC25A10, SLC43A3, SLC7A11, SOCS4, SOCS6, SPPL2A, SREK1, ST14, STARD13, TAFA2, TBKBP1, THBD, TLK1, TMTC4, TNC, TNFRSF10D, TTC33, UBE2G2, WDR75, ZBTB42, ZSCAN12

Column: ADVS-8-2101458-s013.xlsx-S_Table_8_3_GSE21032-Unnamed_428
Caption: Supporting Table 8.3  Click here for additional data file
Genes (93): ABCA8, ACOX3, ADAM8, ADAMTS5, ADCY10, AHNAK, ALDH16A1, ALG13, ARNT, ATP8A1, C3, CAPZA1, CDC27, CDC40, COTL1, CPT1A, CSN3, CTSC, DCAF10, DDX4, DHX15, DNAJC17, DVL3, DYNLRB2, EGLN3, ELOVL2, ESM1, FBXL15, GALNT3, GRK2, HAGH, HHEX, HIBADH, HLA-DOA, HLA-DPA1, IFIT1, IRX5, LETM2, MAP1A, MAST3, MDFIC, MRPS16, MT1G, MTIF2, MTOR, NME1, NNAT, NOP58, NOSTRIN, OSBPL6, OSTM1, PDGFC, PDPN, PGAP3, PLP2, PLPP2, PNRC1, PPIC, PRKCD, PRPF40A, PSMF1, RAD51D, RP9, RRAGD, SAFB, SH2B1, SH3YL1, SIPA1L1, SKIL, SLAMF8, SLIRP, SLIT1, SOD3, SORT1, STAT2, STAT5A, STIP1, STK35, TAF4, TCEA3, TEF, TIMM8A, TM4SF1, TMEFF1, TMEM126A, TMEM41B, TRAM2, UBE2H, UBXN1, USP1, XPO1, ZNF561, ZNF721

Column: ADVS-8-2101458-s013.xlsx-S_Table_8_3_GSE21032-Unnamed_429
Caption: Supporting Table 8.3  Click here for additional data file
Genes (93): ABCB7, ALKBH6, ANKRD46, APOD, ATP13A2, ATP6V0A1, C5orf47, CAPZA2, CCNB1IP1, CD70, CIAO1, CLEC4E, COX16, CPNE3, CYP26A1, DAB1, DDX11, DIPK1A, DRAM2, EIF2AK3, EIF3K, EML3, EPB41L2, EPCIP, ERMAP, FANCF, FERRY3, FOSL1, FUNDC2, GDAP1, GJB3, GLI1, GPER1, GRM4, GRPEL2, GSK3A, IFNAR1, INSIG1, KCNQ1, KLHL41, LURAP1L, MAGT1, MAOB, MCM6, MERTK, METTL3, MGLL, MIER1, MMP1, MOB4, MRM3, MRPL19, MS4A6A, MST1R, NBR1, NKTR, NLGN4X, NR1H3, PCLAF, PHACTR2, PLPP3, POLR1C, PPIP5K2, PRC1, PREX1, REC8, RHOA, RPS15, RPS16, SCARA5, SCARB1, SEMA3F, SENP2, SKAP2, SLC4A1AP, SLC6A17, SMURF2, SORBS1, SPTLC1, SSBP4, SULT1C2, TCF3, TCP10L, TMEM216, TP53BP2, TSSK3, TUBGCP3, UBE2L3, UBR4, VPS54, ZFPM2, ZNF654, ZNF697

Column: ADVS-8-2101458-s013.xlsx-S_Table_8_3_GSE21032-Unnamed_430
Caption: Supporting Table 8.3  Click here for additional data file
Genes (95): ABCB11, ABHD4, ACAA2, ACLY, AGT, ANLN, AREL1, ARFGAP2, ARID5B, ATOX1, B9D1, BBLN, BRWD1, BTG3, CC2D1A, CCL4, CDT1, CHI3L1, CHRDL1, CNN3, CRTAP, DDIT4, DNAJC10, EZH2, F2R, FBXL6, FKBP2, FOXP1, G3BP2, GCLC, GGT5, GIGYF2, GNG11, GOLPH3, GOSR1, GPD2, H3C1, HMCN1, HSD17B11, HTATSF1, IFIT1, IL24, INHBE, INSIG2, IRF9, JSRP1, KIF23, KLF12, KRT15, KRT33B, LALBA, LAMC3, LMCD1, MAP3K14, MATN2, MCM4, MDH1, MIMS2, MTPAP, NAE1, NCAPD2, NIPSNAP2, NR2F1, NUP35, PAFAH1B3, PEX7, PHLDA2, POLD4, PPFIA4, PRRX2, PSMD11, RAB7A, RFLNA, RIPOR3, SCAF8, SGMS2, SLC22A23, SLC25A4, SLC28A2, SPDEF, SPOP, SYT11, SYT7, TBXA2R, TEAD1, TGFA, TMEM130, TTC22, TUBG1, UBE2N, ZBTB12, ZNF134, ZNF207, ZNF74, ZNF804A

Column: ADVS-8-2101458-s013.xlsx-S_Table_8_3_GSE21032-Unnamed_431
Caption: Supporting Table 8.3  Click here for additional data file
Genes (94): ABHD14B, ABT1, ACAA1, ACAD8, ALPL, ARL4D, BATF3, C1orf74, CABCOCO1, CCDC127, CD151, CD38, CDK1, CKB, CLDN12, CLIP3, COTL1, CREB3L4, CSGALNACT2, CSRP1, DCK, DNAJC9, DST, DUSP2, DZIP1, EFNA4, EPHB4, FANCG, GABARAP, GOLGA4, GRK3, H1-4, H3C4, HMGCS1, HSF2, HSPA9, IFIT1, IFIT2, IGDCC4, IGF1R, IGF2BP2, INPP4B, ISG20L2, KAT7, KLK10, KRT83, LDLRAD3, LIN7B, LPCAT2, MAP3K2, MAPRE1, MCL1, MCM4, MEGF9, MLH3, NCOA1, NCOA6, NRIP1, NUDT4, PADI4, PARP14, PBX3, PCDHAC2, PDE6D, PLS3, POLRMT, PRPF6, PSME1, RANBP9, RBM8A, RNF103, RNF32, RPS21, RRP1B, SAMD9, SCAPER, SLC31A2, SYCP2, TADA2B, TANK, TBC1D4, TCEAL8, TLR2, TMEM200B, TMPRSS15, TUT7, TXNRD2, UBE2V2, ULK1, UPP1, WNK4, ZDHHC13, ZEB2, ZNF10

Column: ADVS-8-2101458-s013.xlsx-S_Table_8_3_GSE21032-Unnamed_432
Caption: Supporting Table 8.3  Click here for additional data file
Genes (92): ACP5, ADCK2, AHCYL2, AHR, ALAD, AMBP, AMPD1, APBB1IP, APLN, ATP5F1E, BCKDHA, BICRAL, BRD3, BTG2, C12orf43, CADM1, CCR5, CD226, CD276, CHML, CHST8, CLP1, CORO1A, CSF2RA, DERA, DGAT1, DGKE, DHRS7, DNAH12, DNAJA1, EEF1A1, EFNB3, EMILIN2, EPHA7, ERAP1, FAM219B, FASTKD2, FECH, FHL3, FMNL3, G3BP2, GAB2, GIN1, H2BC11, H3C3, HAT1, HMGB1, HSD17B11, HTATIP2, IGFBP2, JUND, KLHL31, LRATD2, LYPLA1, MAP4, MEA1, MSH2, NAGK, NDUFV3, NPIPB3, NR3C1, NR4A1, PDHB, PHF2, PLXNA2, PSMA4, PTGR1, RBM8A, RBMS3, SDHAF4, SDHB, SECTM1, SERPINB9, SH2D3A, SH3GLB2, SLC28A3, SLC2A1, SLC67A2, SP6, SRM, TAX1BP3, TBC1D24, TEAD4, TNFAIP3, TRABD, UBE3A, UBLCP1, UQCRC2, WEE1, WNT5B, ZC2HC1A, ZNF362

Column: ADVS-8-2101458-s013.xlsx-S_Table_8_3_GSE21032-Unnamed_433
Caption: Supporting Table 8.3  Click here for additional data file
Genes (88): ABCC3, ABCG2, ACTC1, ADAMTS12, ADCY7, AKAP14, ARHGAP12, ATP5PO, BCDIN3D, BLTP1, BRWD1, CBFB, CCK, CDC23, CEBPB, CKS2, CPEB4, CREM, CSNK1E, DIMT1, DTX2, DYSF, ERBB3, FAM171A1, FERMT1, GK3, GM2A, GMFB, GPR183, GPRC6A, H3C6, HADHB, HEATR5A, HK1, ID1, IRF8, IRX4, LPCAT3, MAT1A, METTL8, MIB1, MNDA, NDUFA9, NFYB, NKX1-2, NME1, NPTX2, NTHL1, NUP107, PAPOLG, PDCD5, PER3, PFKFB3, PIR, PITPNA, PLLP, PLSCR1, PPP1R3A, PRKACB, RAC2, RNF13, RNF130, RUNX1T1, SAMD4A, SEC62, SLC25A3, SLC25A36, SND1, SNRPB, SOCS3, SPTBN2, STMN1, SWAP70, SYNGR2, TAF1, TEX9, THAP7, TIPARP, TM6SF1, TMEM245, TOPBP1, TRIP13, TSPAN12, UBQLN4, VASP, WDR82, WRAP53, ZEB2

Column: ADVS-8-2101458-s013.xlsx-S_Table_8_3_GSE21032-Unnamed_434
Caption: Supporting Table 8.3  Click here for additional data file
Genes (89): ABCA7, ADAMTS16, ADORA3, ALOXE3, AREG, ARL4D, ASXL1, BAMBI, BIK, BNC1, CALU, CD46, CDKN1B, CDS2, DICER1, DSTN, DYRK2, FBL, FHL3, FIGNL2, GTF3C1, H1-0, H3C11, HDAC10, HS1BP3, HSD3B1, IFI35, IL1B, IL27RA, ISG20, JARID2, JUP, KBTBD6, KIF4A, LDHA, LGALS3BP, MAP3K8, MIF, MMAA, MTHFD1, NAMPT, NCOR1, NDUFB5, NDUFS8, NET1, NLGN2, NRXN1, PALM2AKAP2, PDLIM2, PFKP, PHF5A, POM121, PPIC, PRDM2, PZP, QPCT, RBBP8, REV3L, RND1, RNF38, S100A9, SEC24A, SERPINB8, SETD7, SGK1, SKI, SKIC8, SLC23A1, SLC31A2, SLC35E1, SLITRK4, SOX11, SOX4, SPON1, SPTBN1, SRRT, ST6GALNAC5, STK17A, TAB1, TAF1A, TMX1, TNIP1, TRAPPC2L, TRIM58, TSPO, UCP2, USF3, VAV1, ZDHHC3

Column: ADVS-8-2101458-s013.xlsx-S_Table_8_3_GSE21032-Unnamed_435
Caption: Supporting Table 8.3  Click here for additional data file
Genes (89): ADA, ADRB3, AFF4, ANKRD22, ANXA4, APOB, ATP1A1, ATP6V0E2, C1orf50, CDR2L, CHM, CLCF1, CRYBG2, DDX4, DOK1, DPPA4, EBPL, EIF3L, FDXR, FGFR3, FRYL, G3BP1, GAN, H3C8, HELZ, HIVEP3, HTATSF1, IFT27, IL15RA, IL27RA, IL6ST, JRK, KIF19, KIF4A, KIZ, LRRC58, LY86, LYPD3, MAF, MAGEB3, MEGF9, MET, MTMR1, NCOA7, NDUFB2, NEUROG3, ODAD4, OGFOD3, PCCA, PDHA1, PLAGL1, PLCE1, PLPP2, RAG2, RBBP8, RGS4, RPGR, RPS6KA2, RRAGA, RRM1, RUMY1, SLC1A3, SLC24A3, SLC6A15, SLCO3A1, SNX7, SOX9, SRSF10, ST13, STEEP1, STK25, SUN1, SURF4, SYDE1, TBC1D15, TCN1, TMF1, TMT1A, TRAF5, TRMT6, TSPAN8, UNC5C, USP6NL, VCAM1, YPEL1, YWHAE, ZBTB48, ZNF623, ZSCAN29

Column: ADVS-8-2101458-s013.xlsx-S_Table_8_3_GSE21032-Unnamed_436
Caption: Supporting Table 8.3  Click here for additional data file
Genes (88): ACO2, ACTB, ACTG1, AGTPBP1, AIDA, ANKRD33B, ARAP2, ARHGDIB, ASAH1, ATP5MC1, BCAT2, BCL2L11, BSDC1, CAPRIN1, CAPS, CBX1, CCDC83, CD1E, CEBPD, CHST13, CHTF18, DNASE1L3, DYNLRB1, EML3, ERG28, EXOC5, FBXO10, FERMT1, GALNT18, GCDH, GDI2, GPCPD1, H3C12, HDAC5, HSF2, HSP90AB1, HSPE1, ITIH3, KCNQ1, LHFPL6, LMNB1, MACF1, MAD2L1, MAPK8IP1, MPI, MPPED1, MYCN, MYRFL, NR2F1, PEX11A, PHTF2, PLLP, POLG, PPP2R3B, PRIM2, PRNP, PRRC2C, PSIP1, PUM1, RAB4B, RBAK, RCC2, RXRA, SAXO4, SGSM3, SHOC2, SLC2A4, SLC39A6, SLC5A6, SPAM1, SSU72, SUCLG1, SYT7, TAF10, TAPBP, TARS1, TAX1BP1, TESK1, TPBG, UBL5, UFM1, USP12, USP24, VAMP8, VHL, VPS35, WNK2, ZNF423

Column: ADVS-8-2101458-s013.xlsx-S_Table_8_3_GSE21032-Unnamed_437
Caption: Supporting Table 8.3  Click here for additional data file
Genes (85): AHR, ASCC2, ATE1, ATP13A5, AURKA, BCL2, CACNA1I, CAPN13, CBLB, CD44, CD70, CDKN2D, DESI1, DNAJB1, ETFRF1, GMNN, GOLGA3, GOT1, GOT2, GPR87, H2BC5, H3C10, HES1, IDH1, IFI6, INPP4B, IQCE, IRF2BPL, ISOC1, ISOC2, ITM2B, KANK1, KYNU, MAN1A2, MASP2, MBP, NASP, NDUFA8, NFKB1, NFKBIZ, NIPBL, NOTCH3, NT5C3A, ODC1, PCBD1, PGRMC1, PHC2, PLAU, PSMB9, RNF138, ROBO1, RPL35, RPL36AL, RUVBL1, SAMD4A, SDC2, SH3BP2, SLC19A1, SLC22A3, SLC29A2, SMARCA2, SNAP25, SNX32, SON, SORL1, SPARCL1, ST6GAL1, STK26, SULF1, SYK, TCF7L2, TFAP2C, TGFA, TKFC, TNFSF10, TRIM44, TRIM46, TUBB4A, TYMP, URM1, USP34, VRK2, WAS, YIPF5, ZNF43

Column: ADVS-8-2101458-s013.xlsx-S_Table_8_3_GSE21032-Unnamed_438
Caption: Supporting Table 8.3  Click here for additional data file
Genes (82): ADRA2C, ALDH8A1, ARL6, B2M, BBLN, BCAS3, BTBD3, CALCOCO2, CALML4, CBX3, CCNA1, CCNH, CD274, CEBPG, CLCN3, CROT, ECEL1, ELMO3, FBXO5, FBXW2, FGD1, FOXM1, FRAT2, FZD7, G3BP1, GIMAP8, GLIS2, H3C2, HDAC3, HIPK2, IFITM1, IL15, ITGA9, ITGB8, ITPK1, LRPPRC, LSM4, MAB21L1, MAGEB2, MCRIP2, MSH6, MYOD1, NEO1, OLFML2B, PKD1, PLIN5, PPDPF, PTP4A3, PTPN5, PUM3, RAP1GAP2, RGS20, SAMM50, SDF2L1, SERPINB8, SHANK1, SHFL, SKIC8, SLC12A2, STK39, STXBP6, SZRD1, TBC1D8, TERF1, TFCP2L1, TGFBR2, TIAL1, TNFSF9, TPSB2, TRA2B, TRAPPC8, TRIM28, TRIM8, TTLL6, TUBB3, UBE2T, USH1G, VIL1, WBP1L, WDFY4, XPO1, YES1

Column: ADVS-8-2101458-s013.xlsx-S_Table_8_3_GSE21032-Unnamed_439
Caption: Supporting Table 8.3  Click here for additional data file
Genes (81): ADGRL2, ANAPC5, APP, ATP1B3, BCL2L1, C6orf132, CCNE1, CD46, CD74, CD83, CDON, CENPP, CHST2, CXCL13, CYTIP, DCTPP1, DDX17, DZIP1, EIF3M, EIF4H, ESF1, FAM114A1, FAM184A, FASTKD2, FBXL3, GABRB3, GPR68, GTF2H1, IKBIP, IKBKB, INKA2, JAM3, KIF20A, LMAN1, LRPPRC, LRRC4C, MAPK8IP1, MCOLN3, MMP3, MPC2, MR1, MYCT1, NAA60, NATD1, NDUFB5, NOP53, NQO2, NSDHL, PCP4, PDZRN3, PLA1A, PLPP2, PROS1, RAB11A, RAB9A, RCN3, RELB, RHBDD1, RIOK2, RMND5B, RPN1, SLC6A6, SLC8B1, SNX13, STK17B, STK31, SUMO1, SYNDIG1L, SYNJ1, TECR, TMEM47, TMEM59L, TRIB1, TRIM47, TRNAU1AP, TRPC5, USP48, VLDLR, YWHAB, ZNF544, ZNF746

Column: ADVS-8-2101458-s013.xlsx-S_Table_8_3_GSE21032-Unnamed_440
Caption: Supporting Table 8.3  Click here for additional data file
Genes (79): AASDHPPT, ACAA1, ADAM19, AGTR1, AKAP1, ATP5MC3, BBS9, BEND6, BHLHE41, CAPN2, CEBPG, CIP2A, CNOT12, CNTN1, CORO2A, DNMT3A, DNMT3L, DUSP16, EBI3, ECSIT, EPAS1, EPB41L3, EPCAM, EPOR, ERRFI1, FOLH1, FTH1, FZD7, GAPVD1, GLG1, GSC, GSTA2, HCCS, HECTD1, HINT1, HMGN2, KCNJ6, KCNQ1, KIAA1217, KIF2B, KIFC1, LITAF, LYRM9, MFSD11, MMP7, MVP, NACA, NCMAP, NNMT, P2RX1, PABPC1, PACSIN3, PI4K2B, PMEPA1, PPL, PTPRA, RAB11B, RASSF4, SLC12A2, SLC24A3, SLC48A1, SPEF2, SPTAN1, SSR1, SUPT6H, SYNJ2, TC2N, TCTN3, TIMM23, TK1, TMEM150A, TOLLIP, TRIM16, UBA52, UGP2, VCPKMT, YWHAZ, ZC3H11D, ZNF418

Column: ADVS-8-2101458-s013.xlsx-S_Table_8_3_GSE21032-Unnamed_441
Caption: Supporting Table 8.3  Click here for additional data file
Genes (76): ALDH3A1, BCHE, BLOC1S2, CD302, CDC42BPA, CDH18, CHST7, CKMT1B, COX6B1, CSNK1G1, CSNK2A2, CYB5B, DAPP1, DCTN6, DLG5, DMC1, DNAJC1, DPF2, DRC2, E2F6, ECPAS, ETF1, FLOT1, GEM, GMPR, GTPBP10, HEATR6, HLA-DQA1, IL1R1, KIAA0040, KLHL24, KLK10, KLK7, LOC647264, MCAM, MTIF2, N4BP2L2, NAA15, NFU1, ORAI1, OSMR, PARD6B, PCK2, PDK4, PMAIP1, PMS2, POR, PPFIBP2, PRDM4, PRDX2, QTMAN, RAB11FIP4, RAPGEF3, RBM47, SKIC3, SLC27A2, SLC29A2, SLC4A8, SLC60A1, SLC9A1, SMU1, SNCB, SPHK1, SRSF11, STK17A, SYNPO2, TACC1, TCEAL4, TGS1, TMBIM1, TRIM17, TRPM5, USP46, ZAP70, ZEB1, ZNF704

Column: ADVS-8-2101458-s013.xlsx-S_Table_8_3_GSE21032-Unnamed_442
Caption: Supporting Table 8.3  Click here for additional data file
Genes (74): ABR, ACADM, AICDA, ATP5ME, ATP5PF, BAD, BEND4, CAPG, CCDC106, CCNA1, CD164, CLCN5, CLRN1, CLTC, CTSV, CYP4A11, DBF4, DDX1, DSCAM, DUS1L, EXOSC6, FANCG, FCGR3B, FEM1B, FHL3, FKBP4, GMDS, GNG2, GOLGA4, GPX4, HMGB2, IGF2BP3, INTS8, IRS1, MAP1LC3B, NPY5R, NSD2, NXT1, ODF2, PATZ1, PCTP, PCYT1A, PIK3R3, PKIB, PMM1, PRKAA1, PSMA5, PSMB7, PWWP2B, RAI2, RAPGEF1, RHOD, RLN2, RRAGD, SDK1, SGPL1, SIM2, SLC25A10, SNU13, STMN3, STX16, TAF9, TNFAIP6, TRUB1, TTC9C, VCL, VIM, WDR83OS, WDR87, YPEL4, ZBTB16, ZC3H13, ZFP1, ZNF317
